Gene lists read by software from the paper's tables and supplementary files (Rummagene). Names were converted to human gene symbols, whatever the organism studied; row order is not kept.

Genes (65): CCAR2 EPHB4 ERCC2 ERGIC1 FASTK FST GADD45A GAP43 GATA6 GH1 GHSR GLO1 GNB1 HCLS1 HIRA HMGB1 HOXA13 HRC HSPB1 IGF1 IL17A IL22RA2 IL6 IQCB1 ISG15 JMY KAT6B KAT7 KIF5A MAFA MPV17 MYH9 NEK11 NFATC3 NFE2 NFYB NPBWR1 NRXN3 OR52A1 PAK2 PARD6B PDCD7 PEA15 PEX6 PGLYRP4 PLA2G4C PRDX2 QSOX1 RAB2A RAD1 RARS1 RPL18 S1PR2 SELE SLU7 SPMAP2 SRSF6 ST8SIA5 STAT3 STK17A TCF15 TGFB1 TYMP YAF2 ZEB1
Column: pone.0123047.s004.xlsx-Table_S3_C5_BP_trt_5_-_trt_0-Unnamed_247
Caption: Romer Biological Process gene set analysis comparing 5 mg/kg morphine (trt5) to control (trt0).(XLSX)  Click here for additional data file

Genes (65): CCAR2 ERAP1 ERCC3 ERGIC2 FGF10 FURIN GAS1 GATAD2A GCGR GHRH GLA GML GNB2 HDAC10 HIVEP3 HOXB13 HRH3 HSPB3 IFNL1 IGF1R IL17F IL7 ITGB2 JMY KAT7 KCNIP3 KLF10 KRT18 MAML1 MRAS NCF4 NEK4 NFE2 NFE2L1 NFYC NPBWR2 NTNG1 OTOF PARD3 PEA15 PEX7 PHB1 PIK3CB PLA2G5 PRDX5 PRKN PRP4K RAB35 RAD17 RARRES1 RPL11 RPL18A S1PR4 SFTPD SMAD3 SRSF9 STARD3 STAT4 STK17B TCF19 TIMM17A TNIP1 UBE2A ZBTB14 ZBTB16
Column: pone.0123047.s004.xlsx-Table_S3_C5_BP_trt_5_-_trt_0-Unnamed_248
Caption: Romer Biological Process gene set analysis comparing 5 mg/kg morphine (trt5) to control (trt0).(XLSX)  Click here for additional data file

Genes (65): ERBB2 ERCC6 ERGIC3 FGF18 GABPB2 GAS7 GCK GHRH GHRL GLI2 GNB3 GPR65 HDAC2 HLF HMGB2 HOXC11 HSPB7 IGFBP4 IL18 IL3 INHBA ITLN1 KAT8 KDM5A KL KLK8 KRT18 LALBA MAML2 MRE11 NCK1 NEK6 NFE2L2 NFKB2 NKX2-5 NPFF NTNG2 OTOR PAX2 PDCD4 PHB1 PIK3R2 PITPNM1 PKDREJ PLA2G6 PLAAT4 PRDX6 PSEN1 RAB3A RAD21 RPL13 RPL19 SERINC1 SIGIRR SMAD4 STAT5A STK16 STS TCF25 TIMM17B TNP1 UBE2B WHR1 ZBTB32 ZHX1
Column: pone.0123047.s004.xlsx-Table_S3_C5_BP_trt_5_-_trt_0-Unnamed_249
Caption: Romer Biological Process gene set analysis comparing 5 mg/kg morphine (trt5) to control (trt0).(XLSX)  Click here for additional data file

Genes (65): DRC4 ERCC2 EREG ERP29 FGF4 GAPDHS GCLC GHRHR GHSR GLIS1 GNG4 GPX1 HDAC4 HMGA1 HNF1A HOXD13 HSPE1 HTR1B IGFBP6 IL27 IL31RA IP6K2 IVL KCNIP3 KDM5B KLK8 LALBA LCK MAML3 MRPL12 NCK2 NF2 NFE2L3 NFX1 NME2 NPFFR2 ODAM PAX2 PAX6 PEX14 PIK3R2 PIM1 PLA2G2D PLAA PPIH PRNP PTK2B RAB3GAP2 RAD50 RBBP4 RPL14 RPL21 SERINC2 SMARCA5 SOCS6 STAT5B STK3 STOM STUB1 TCF7 TIMM23 TOB2 UBE2N ZEB1 ZHX2
Column: pone.0123047.s004.xlsx-Table_S3_C5_BP_trt_5_-_trt_0-Unnamed_250
Caption: Romer Biological Process gene set analysis comparing 5 mg/kg morphine (trt5) to control (trt0).(XLSX)  Click here for additional data file

Genes (66): ERCC3 ERN1 ERP44 FGF7 GATA1 GATAD2A GCM1 GHRL GJA4 GLIS2 GNG7 GRIK2 HDAC5 HMGA2 HNF1B HRAS HSPH1 HTR1D IFNL1 IGFBP7 IL5 IQCB1 JAK2 KDM5A KLF10 KRT18 LCK LGALS1 LHB MAP2K3 MSH2 NCOA6 NFIC NFS1 NFYA NOTCH2 NPY ONECUT2 PAX3 PBX1 PICK1 PIM1 PLA2G2E PLAGL1 PLCB2 PPP1R10 PROK2 PTK6 RABEPK RAD51 RBFOX2 RPL15 RPL22 SERINC5 SNAPC5 SP140 STK17A STK36 SULT2A1 SURF1 TCF7L2 TIMM44 TOP2A UBE2V1 ZBTB14 ZHX3
Column: pone.0123047.s004.xlsx-Table_S3_C5_BP_trt_5_-_trt_0-Unnamed_251
Caption: Romer Biological Process gene set analysis comparing 5 mg/kg morphine (trt5) to control (trt0).(XLSX)  Click here for additional data file

Genes (66): CEP43 EREG ERN2 EXOC5 GATA4 GCK GFI1 GHSR GJA8 GLIS3 GNRHR GRM4 HDAC8 HMGB1 HNF4A HSD17B3 HTR1E HTRA2 IL11 IL4 ILK ISOC2 JAK3 KDM5B KLF11 LALBA LGALS1 LGALS12 LIF MAP3K13 MSH3 NCR1 NFIL3 NFYB NIM1K NOTCH4 NPY1R OPHN1 PAX6 PBX3 PIF1 PLA2G7 PLAGL1 PLCD1 PLG PPY PTAFR PXK RAD51B RAE1 REG1A RPL18 RPL23A SERTAD1 SNRPD1 SPACA3 STK17B STK38 SULT2B1 SYK TEAD4 TINAGL1 TRIM27 UBE2V2 ZHX1 ZMYND11
Column: pone.0123047.s004.xlsx-Table_S3_C5_BP_trt_5_-_trt_0-Unnamed_252
Caption: Romer Biological Process gene set analysis comparing 5 mg/kg morphine (trt5) to control (trt0).(XLSX)  Click here for additional data file

Genes (64): ESRRG ETS1 F2 GATA6 GCLC GFI1B GIPR GJB1 GLMN GP1BA GSK3B HELLS HNF4G HTATIP2 HTR1F HUS1 IL12B IL6 ING4 ITGA2 KALRN KHDRBS1 KLF12 LCK LGALS12 LILRB2 LTA MDFI MSTO1 NFAM1 NFIX NFYC NLRP12 NPAS2 NPY2R OTX2 PBX4 PCDH15 PIK3CB PLAT PLCE1 PLG PMAIP1 PTTG1IP RAB6C RAD17 RAD51D RANBP2 RERG RPL18A RPL24 SFN SNRPD2 SPN STK3 STK38L SYT1 TFAP2A TLK1 TRO UNG VEGFD ZHX2 ZNF136
Column: pone.0123047.s004.xlsx-Table_S3_C5_BP_trt_5_-_trt_0-Unnamed_253
Caption: Romer Biological Process gene set analysis comparing 5 mg/kg morphine (trt5) to control (trt0).(XLSX)  Click here for additional data file

Genes (66): ETS1 ETS2 F2R FKBP1A GATAD2A GDNF GHRL GJA1 GJB2 GLO1 GP6 GSTM3 HEXIM1 HMGB2 HNRNPAB HTR2A HTT IFI16 IL12RB1 IL9 ING5 ITGB3 KAT2A KLF10 KLF13 LDB1 LNPEP LTA LUC7L3 MDFIC MTA2 NFIL3 NFKB1 NKX2-5 NMT1 NPY5R NR0B1 PARD3 PCDH1 PCDHB10 PKMYT1 PLAU PLTP PMAIP1 PML PYCARD RAD52 RAF1 RALA RER1 RHOG RPL19 RPL26 SHC1 SRC STAB1 STK38 STK4 TAF2 TFAP2B TFCP2L1 TMED10 TSGA10 UPF1 ZHX3 ZNF148
Column: pone.0123047.s004.xlsx-Table_S3_C5_BP_trt_5_-_trt_0-Unnamed_254
Caption: Romer Biological Process gene set analysis comparing 5 mg/kg morphine (trt5) to control (trt0).(XLSX)  Click here for additional data file

Genes (66): ETV7 F2R FAF1 FLNA GCK GFI1B GHSR GLI3 GLP1R GLRA1 GPER1 GSTP1 HEXIM2 HNF1A HOXC5 HTR2B IFI16 IFNA2 IL12RB2 IMPA1 INSR KAT2B KCND2 KLF11 KLF4 LGALS1 LPAR3 LUC7L3 LY86 MDM2 MTERF1 NFRKB NHEJ1 NME2 NMT2 NR0B2 NTSR1 PARD6B PCDH18 PCDHB11 PKN1 PLAUR PML PMVK PPP1R13B PYDC1 RAD54B RALBP1 RERE RET RPL21 RPL27A RUNX3 SMAD3 SRPK2 STAB2 STK38L STRADA TAF5 TFAP2C TMX1 TNFRSF1A TSPY1 UVRAG ZMYND11 ZNF157
Column: pone.0123047.s004.xlsx-Table_S3_C5_BP_trt_5_-_trt_0-Unnamed_255
Caption: Romer Biological Process gene set analysis comparing 5 mg/kg morphine (trt5) to control (trt0).(XLSX)  Click here for additional data file

Genes (66): CMKLR2 EVC FADD FAM3B FLT1 GCLC GHRL GLA GLP2R GLRA1 GML GULP1 HIC1 HNF1B HOXC6 HTR2C IFRD1 IGHMBP2 IL15 INHA IP6K3 KAT5 KCNMB2 KLF12 KLF5 LGALS12 LTA LY86 MADD MDM4 MTSS1 NFX1 NLRC3 NNAT NOTCH2 NR1D2 OPN1MW PAX2 PCDHA1 PCDHB13 PLCB2 PLD1 PNLIPRP2 PPP1R13B PPP2CA RAB14 RAD54L RBM14 RHOB RIPK4 RPL22 RPL28 S100A11 SOD1 SRSF1 STK4 STRADB TACR1 TAPBP TFAP4 TNF TSPO TSSK3 VCP ZNF136 ZNF174
Column: pone.0123047.s004.xlsx-Table_S3_C5_BP_trt_5_-_trt_0-Unnamed_256
Caption: Romer Biological Process gene set analysis comparing 5 mg/kg morphine (trt5) to control (trt0).(XLSX)  Click here for additional data file

Genes (65): EVPL FAF1 FAM3D FLT3 GCM1 GHSR GLI1 GLRA2 GMIP GMNN GPR12 GZMA HIF1A HNF4A HOXD13 HTR3A IGF1 IL10RB IL15RA INHBA IRAK2 KAT6A KCNMB3 KLF4 KLF7 LRRC4C LTB MADD MAEA MECP2 MTX2 NFYA NOTCH2 NOTCH4 NR2C2 NR4A3 OPN3 PAX3 PCDHA10 PCDHB14 PLCE1 PLG PNPLA3 PPP2CA PPP2R1A RAB26 RAD9A RELA RHOT1 ROCK1 RPL23A RPL29 S1PR2 SPRED1 SRSF10 TAB1 TAF1 TARBP2 TFCP2 TNFSF14 TSSK6 UGCG WRNIP1 ZNF148 ZNF177
Column: pone.0123047.s004.xlsx-Table_S3_C5_BP_trt_5_-_trt_0-Unnamed_257
Caption: Romer Biological Process gene set analysis comparing 5 mg/kg morphine (trt5) to control (trt0).(XLSX)  Click here for additional data file

Genes (66): ADGRA1 EXT1 FAS FCGR1A FLT3LG GFI1 GLA GLI2 GLRB GML GNRH1 GZMB HIRA HNF4G HRK HTR3B IGF2 IL13 IL18 INHBB IRAK3 KAT6B KCNMB4 KLF7 KLF9 LTA MAEA MAGED1 MAL MED1 MYH10 NFYC NOTCH4 NPAS2 NR2F2 NSD1 OPRD1 PAX4 PCDHA11 PCDHB16 PMAIP1 PNPLA8 PPARG PPP2R1A PPT1 RAB2A RAN RERG RHOT2 ROCK2 RPL24 RPL3 S1PR3 SPRED2 SRSF12 TAB2 TAOK3 TBP TCIRG1 TFDP1 TNNT2 UBP1 UGT1A1 XAB2 ZNF157 ZNF189
Column: pone.0123047.s004.xlsx-Table_S3_C5_BP_trt_5_-_trt_0-Unnamed_258
Caption: Romer Biological Process gene set analysis comparing 5 mg/kg morphine (trt5) to control (trt0).(XLSX)  Click here for additional data file

Genes (65): CRIPTO EXT2 FASLG FCN1 FLT4 GFI1B GLI2 GLIS1 GLTP GNA15 GPNMB GPR15 H1-7 HLF HNRNPAB HTR6 IGFBP3 IL17C IL1A IRF4 ISG15 KAT8 KEL KLF9 LDB1 MADD MAGED1 MAGEH1 MAPK1 MED12 MYH11 NKX2-5 NR0B1 NR5A1 NUAK2 OPRK1 PAX5 PCDHA2 PCDHB2 PLPP1 PPP1R9B PPT1 PRDX2 RAB35 RASSF1 RIDA RIMS1 RNASE2 RPL26 RPL30 RPS6KA4 SCG2 SRSF5 STAT1 TAOK2 TCAP TENM1 TFF3 TGIF1 TNPO1 UBXN8 UGT2B11 XPC ZNF174 ZNF202
Column: pone.0123047.s004.xlsx-Table_S3_C5_BP_trt_5_-_trt_0-Unnamed_259
Caption: Romer Biological Process gene set analysis comparing 5 mg/kg morphine (trt5) to control (trt0).(XLSX)  Click here for additional data file

Genes (66): ADGRV1 ELOB EXTL1 FASTK FCN2 FOSL1 GHRL GLIS1 GLIS2 GNAI2 GOLGA4 GPR17 HMGA1 HOXC5 HSBP1 HTR7 IGFBP4 IL18RAP IL1B ITGB2 KARS1 KDM4A KLK8 KPNA1 LAMTOR5 LIMD1 MAFB MAGEH1 MALT1 MBP MED13 MYH6 NKX2-8 NR0B2 NR6A1 OPRD1 OPRL1 OXSR1 PAX6 PCDHA3 PCDHB3 PPARA PRDX2 PRDX5 PRKCA PTPA RAB3A RB1 RNF7 RPAIN RPL27A RPL31 RPS6KA5 SCIN SRSF6 STRADA TAOK3 TESK2 TGFB1 THRAP3 TOM1 UGT2B15 USP9X XRCC2 ZBTB18 ZNF177
Column: pone.0123047.s004.xlsx-Table_S3_C5_BP_trt_5_-_trt_0-Unnamed_260
Caption: Romer Biological Process gene set analysis comparing 5 mg/kg morphine (trt5) to control (trt0).(XLSX)  Click here for additional data file

Genes (64): EYA2 FGF10 FLNA FOXD3 GHSR GLIS2 GLIS3 GNAI3 GOLGA5 GPR176 GPX1 HDAC1 HMGA2 HOXC6 HSF4 IFT88 IKZF1 IL1A IL2 ITLN1 KEL KNG1 KPNA2 LITAF MAGED1 MALT1 MAP1S MED14 MERTK MYH7 NKX3-2 NR1D2 NRF1 OPRK1 OPRM1 PAK1 PAX7 PCDHA4 PCDHB4 PPARD PPP6R3 PRKCA PRKCE PROC RAB3GAP2 RBBP8 RPGR RPL28 RPL34 RPS6KA5 SERTAD1 SGK1 SRSF9 STRADB TBK1 TGFB1 TGFBR1 TIAL1 TOMM22 UGT2B17 USP9Y XRCC3 ZNF189 ZNF24
Column: pone.0123047.s004.xlsx-Table_S3_C5_BP_trt_5_-_trt_0-Unnamed_261
Caption: Romer Biological Process gene set analysis comparing 5 mg/kg morphine (trt5) to control (trt0).(XLSX)  Click here for additional data file

Genes (65): CRIPTO FABP1 FGF18 FLVCR1 FOXE1 GLA GLIS3 GLMN GNAQ GOSR1 GPR183 GRM8 HDAC3 HMGB1 HOXD13 HSPB1 IKZF3 IL1RAP IL21 IMPG1 IVL KRT7 L3MBTL4 LANCL2 LMO4 MALT1 MAP1S MAP3K10 MED17 MGST2 MYH9 NMI NR2C2 NRIP1 OR10J1 PAK2 PAX5 PAX8 PCDHA5 PCDHB5 PPARG PRDX3 PRKCE PRKCZ PROK2 RABEPK RCC1 RPH3AL RPL29 RPL35 RTP3 SESN1 SGK3 STAG3 TAB1 TGFBR1 TGM3 TLR3 TNFRSF1A TOMM34 UGT2B4 VAPB XRCC4 ZNF202 ZNF254
Column: pone.0123047.s004.xlsx-Table_S3_C5_BP_trt_5_-_trt_0-Unnamed_262
Caption: Romer Biological Process gene set analysis comparing 5 mg/kg morphine (trt5) to control (trt0).(XLSX)  Click here for additional data file

Genes (63): AFDN FABP5 FGF4 FOLR1 FOXF1 GLI1 GLMN GMNN GNAS GOSR2 GPR19 GSK3B HGF HSBP1 HTATIP2 IL10 IL20 IL27 IMPG2 JAK2 LALBA LARGE1 LDB1 LMX1B MAP3K10 MAP3K5 MED20 MYL6 NPAS2 NR2F2 NSD1 OR1D2 PCDHA6 PCDHB6 PCNT PDCD1 PPARGC1A PRKCQ PRKCZ PRKN PROC PROS1 RAE1 REC8 RPL11 RPL3 RPL37 RTP4 SFTPD SIK1 SPMAP2 STK16 TAOK2 TFG TLK1 TLR6 TONSL TP53 VCX WWOX XRCC5 ZBTB18 ZNF281
Column: pone.0123047.s004.xlsx-Table_S3_C5_BP_trt_5_-_trt_0-Unnamed_263
Caption: Romer Biological Process gene set analysis comparing 5 mg/kg morphine (trt5) to control (trt0).(XLSX)  Click here for additional data file

Genes (64): FABP7 FGF7 FOLR2 FOXF2 GLI2 GLO1 GNB1 GOT2 GPR20 GRM8 GSN HIP1 HMGB2 HSF2 HTATSF1 IFNL1 IL12B IL5 IQCB1 JAK3 LARGE1 LATS1 LIMD1 LRRFIP1 MAP3K5 MAPK1 MED21 MLN MYL6B NR0B2 NR5A1 NUFIP1 OR1D4 PARP1 PCDHA7 PCDHB9 PCSK9 PF4 PPT1 PRKD3 PROC PROK2 PTAFR RANBP2 RHOB RPL30 RPL38 RTP3 S100A12 SIK2 SIRPG STOM TARBP2 TGFA THRAP3 TLK2 TLR7 TP53 TRAK1 VCX3A XRCC6 YWHAH ZNF24 ZNF345
Column: pone.0123047.s004.xlsx-Table_S3_C5_BP_trt_5_-_trt_0-Unnamed_264
Caption: Romer Biological Process gene set analysis comparing 5 mg/kg morphine (trt5) to control (trt0).(XLSX)  Click here for additional data file

Genes (64): ATP23 CEP43 CRIPTO CXCL8 FARP2 FOLR3 FOXH1 GLIS1 GLRA1 GNG3 GPR21 GRM4 GSC2 GSTP1 HIPK3 HNF1A HSF2BP ID1 IL17F IL2RA KALRN KLHL41 LATS2 LCAT LITAF MAF MAP4K1 MAPK1 MAPK8 MED23 MME MYO18A MYO1E NR2E3 NR6A1 OR1D5 ORC2 PARP2 PCDHA8 PDC PDPN POU2AF1 PRDX6 PRLR PROK2 PRUNE2 PTX3 REEP1 RINT1 RPL31 RPL39 RTP4 S100A7 SIK3 SLAMF1 SURF1 TJP1 TLR8 TNK1 TPR TRIM27 VCX3B ZNF254 ZNF350
Column: pone.0123047.s004.xlsx-Table_S3_C5_BP_trt_5_-_trt_0-Unnamed_265
Caption: Romer Biological Process gene set analysis comparing 5 mg/kg morphine (trt5) to control (trt0).(XLSX)  Click here for additional data file

Genes (64): FBN1 FOXO1 FOXP3 GLIS2 GML GOLT1B GPR22 GSK3B GSN GTPBP4 HMGB1 HNF1B HSF4 ID2 IL18 IL3 IL9 KAT2A KCNA1 LCK LDLR LMX1B MAFA MAPK1 MAPK8 MCL1 MED26 MPZ MYO6 NR2F2 NRF1 OXGR1 PA2G4 PARP3 PCDHAC1 PDE6A PDX1 POU2F2 PRG3 PRMT8 PRUNE2 PSEN1 RAC1 RER1 RPL34 RPL3L RPRM SAA1 SCAMP1 SMG1 SPDYA SYCP1 TGFA TICAM1 TLN1 TNFAIP6 TNK2 TRAK1 TRIM28 VEGFD WBP2NL XRN2 ZNF281 ZNF396
Column: pone.0123047.s004.xlsx-Table_S3_C5_BP_trt_5_-_trt_0-Unnamed_266
Caption: Romer Biological Process gene set analysis comparing 5 mg/kg morphine (trt5) to control (trt0).(XLSX)  Click here for additional data file

Genes (64): FEZ1 FKBP1A FOXO3 FXN GLIS3 GMNN GPR25 GPR3 GTF2H1 GULP1 HNF4A HNRNPAB HTATIP2 ID3 IL2 IL31RA IPCEF1 KAT2B KCNB2 LAMTOR5 LCMT1 LDB1 LIPA LRRFIP1 MAFF MAPK8 MCL1 MDM4 MED27 MPZL1 MYO7A NR3C1 NRIP1 P2RY1 PATZ1 PCDHAC2 PCMT1 PDE6B PES1 PRELID1 PROK2 PSAP PSEN1 PTEN RALA RERE RPL35 RPL4 RUNX3 SCAMP2 SCARA3 SNRK SPEG SYK THY1 TICAM2 TLN2 TNFRSF1A TNKS TRAM1 TWIST1 WFDC2 ZNF345 ZNF423
Column: pone.0123047.s004.xlsx-Table_S3_C5_BP_trt_5_-_trt_0-Unnamed_267
Caption: Romer Biological Process gene set analysis comparing 5 mg/kg morphine (trt5) to control (trt0).(XLSX)  Click here for additional data file

Genes (62): FEZ2 FLNA FOXP3 FXYD1 GLMN GNRH1 GPHRA GPR3 GTPBP4 HBA2 HDAC1 HNF4G HRK HTATSF1 ID4 IL20 IL4 IRAK2 KAT5 KCNC4 LDLR LEP LIPC MAFA MAML1 MAPT MDM4 MED6 MIF MTNR1B MYO9B NDC1 NR5A1 NSD1 P2RY11 PAWR PCDHB10 PCNP PDE6C PF4 PREX1 PSEN1 PTEN PTH RALBP1 RHOB RPL37 RPL41 SAC3D1 SCAMP3 SCG2 SOCS1 SPHK1 SYT1 TLR6 TNIP1 TP53RK TRIP6 UBN1 WNT7A ZNF350 ZNF593
Column: pone.0123047.s004.xlsx-Table_S3_C5_BP_trt_5_-_trt_0-Unnamed_268
Caption: Romer Biological Process gene set analysis comparing 5 mg/kg morphine (trt5) to control (trt0).(XLSX)  Click here for additional data file

Genes (63): FGD1 FLT1 FXYD3 GAPDHS GMNN GP1BA GPR31 GPS1 HBB HCFC1 HDAC3 HNRNPA0 HSP90B1 ID1 IFNK IL27 IL5RA ITGA2 KAT6A KCND2 LIMA1 LIMK1 LPCAT1 MAML1 MAML2 MCL1 MED7 MIF MOAP1 MYCBPAP MYOZ1 NR5A2 NUFIP1 P2RY2 PAX8 PCDHB11 PCSK5 PDE6D PHLDA3 PRG3 PSEN2 PTGDS PTH PTPRC RASGRP4 RHOT1 RPL38 RPL5 SASS6 SCG2 SCN11A SRP72 SSR1 TAF2 TMED4 TNFSF15 TP53 TPSAB1 TRIB1 TRNT1 UBP1 WWP1 ZNF396
Column: pone.0123047.s004.xlsx-Table_S3_C5_BP_trt_5_-_trt_0-Unnamed_269
Caption: Romer Biological Process gene set analysis comparing 5 mg/kg morphine (trt5) to control (trt0).(XLSX)  Click here for additional data file

Genes (63): FGF10 FLT3 FYB1 GATA2 GPNMB GPR32 GPS2 GRM8 HBQ1 HCFC2 HDAC5 HNRNPAB HSPA1B ID2 IGF2 IL31RA IL6 ITGB3 KAT6B KCNE1 LIPA LMAN1 LRP2 MAML2 MAML3 MEIS2 MIF MOAP1 MPO NAGPA NAMPT NR6A1 ORC2 P2RY4 PBX1 PCDHB12 PCSK9 PDE6G PITX1 PRKRA PSENEN PTGES PTPRC PYCARD RELA RHOT2 RPL39 RPL6 SCG5 SELENOS SERTAD1 SRPK1 SST TAF5 TMEM101 TNNT2 TP63 TPST1 TRIB2 TRPC4AP UHRF1 WWP2 ZNF423
Column: pone.0123047.s004.xlsx-Table_S3_C5_BP_trt_5_-_trt_0-Unnamed_270
Caption: Romer Biological Process gene set analysis comparing 5 mg/kg morphine (trt5) to control (trt0).(XLSX)  Click here for additional data file

Genes (61): ADGRV1 FGF11 FLT3LG GABARAP GATA4 GPR34 GPX1 GSC2 HCLS1 HCN2 HDAC8 HNRNPC HSPA2 ID3 IGF2BP2 IL4 IL6R KAT5 KAT8 KCNE5 LIPC LPAR2 LTA4H MAML3 MAP2K3 MEN1 MPO MRPS30 MRTFB NAP1L1 NDP NRF1 P2RY6 PA2G4 PBX3 PCDHB13 PDE6H PDPK1 PITX2 PRL PTEN PTGES3 PYCARD RASA1 RHO RIMS1 RPL3L RPL7 SCIN SEMA3C SESN1 SRPK2 SSTR1 TAPBP TMEM9B TP53 TPPP TRAT1 TRPS1 UTF1 ZNF593
Column: pone.0123047.s004.xlsx-Table_S3_C5_BP_trt_5_-_trt_0-Unnamed_271
Caption: Romer Biological Process gene set analysis comparing 5 mg/kg morphine (trt5) to control (trt0).(XLSX)  Click here for additional data file

Genes (60): FGF12 FLT4 GATA2 GCK GPR35 GPX1 GRAP GSN HACD3 HCN4 HDAC10 HELLS HNRNPD HSPA9 ID4 IGSF1 IL7 KCNE2 KDM4A KLK8 LIPE LPAR3 LTB MAP2K3 MAX MOAP1 MRPS30 MRTFB MTCH1 NAP1L2 NF1 NRIP1 PABPC1 PARD3 PBX4 PCDHB14 PDE7B PHB1 PITX3 PSMB10 PTGS1 RASA1 RELA RIPK2 RPAIN RPL4 RPL7A SCRN1 SELENOP SH3BP4 SSTR2 STAT1 TNFAIP3 TPD52L1 TRAF1 TSC1 TSSK2 TYROBP VEZF1 XRN2
Column: pone.0123047.s004.xlsx-Table_S3_C5_BP_trt_5_-_trt_0-Unnamed_272
Caption: Romer Biological Process gene set analysis comparing 5 mg/kg morphine (trt5) to control (trt0).(XLSX)  Click here for additional data file

Genes (60): CXCL8 ELP1 FGF13 FOSL1 GBF1 GHRH GPR37 GRAP2 GRM8 GTF2H1 HDAC2 HEXIM1 HFE HNRNPF HSPB1 IFNK KCNG2 KEL KLRG1 LIPT1 LYN MAGT1 MAP3K13 MAZ MLLT6 MPO MTCH1 MX1 NAP1L3 NLGN1 NRL PAIP1 PCBD2 PCDHB15 PDC PI4KA PICK1 PKD1 PTAFR PTPRC RARRES2 RELA RIPK3 RNASE2 RPGR RPL41 RPL8 SEC22A SERPINH1 SIK1 SSTR3 STK10 TBP TNFRSF10B TRAF2 TSPO TSSK3 UMOD VHL YBX2
Column: pone.0123047.s004.xlsx-Table_S3_C5_BP_trt_5_-_trt_0-Unnamed_273
Caption: Romer Biological Process gene set analysis comparing 5 mg/kg morphine (trt5) to control (trt0).(XLSX)  Click here for additional data file

Genes (61): FGF14 FOXD3 GC GHRL GPR39 GRB2 GSK3B GTPBP4 HDAC4 HEXIM2 HIP1 HNRNPH3 HSPD1 IGSF1 IKBKB IL9 INHA KCNH2 KNG1 LMTK2 MAFB MAN1A2 MBD1 MDFI MMS19 MTCH1 MX1 MYO18A NAP1L4 NMB NSD1 PATZ1 PCDHB16 PEX14 PICK1 PIGK PITPNA PKD2 PTGER4 PYCARD RBP3 RIPK3 RNF7 RP1 RPH3AL RPL5 RPL9 SEC22B SFTPD SKP2 SSTR4 STK11 TCAP TNFRSF1A TRAF6 TRPV5 TSSK4 UHMK1 VEZF1 VPS72 ZP2
Column: pone.0123047.s004.xlsx-Table_S3_C5_BP_trt_5_-_trt_0-Unnamed_274
Caption: Romer Biological Process gene set analysis comparing 5 mg/kg morphine (trt5) to control (trt0).(XLSX)  Click here for additional data file

Genes (58): ELOB ELP1 FGF16 FOXE1 GCK GJA1 GPR4 GRK5 GSN HCFC1 HDAC5 HGS HNRNPA1 HNRNPR HTATIP2 IKZF3 IL9R INHBA KCNIP1 KRT1 LARGE1 MAN1C1 MDFI MDFIC MNAT1 MX1 MYO18A NAE1 NASP NMUR1 NUFIP1 PAWR PFDN5 PIGS PIK3CB PITPNM1 PLAC1 PTPRC PYDC1 RDH11 RNF7 RPL11 RPL6 RPN1 RPS19 RPS3A SEC22C SGK2 SMAD3 SSTR5 STK16 TNFSF10 TRAF7 TSPAN4 TSSK6 UPF1 VPS45 YY1
Column: pone.0123047.s004.xlsx-Table_S3_C5_BP_trt_5_-_trt_0-Unnamed_275
Caption: Romer Biological Process gene set analysis comparing 5 mg/kg morphine (trt5) to control (trt0).(XLSX)  Click here for additional data file

Genes (61): FGF17 FOXF1 GDNF GLI1 GPR42 GRM2 GSTP1 HCFC2 HDAC8 HIPK3 HNRNPA2B1 HNRNPUL1 HTT IKBKB IL10 ING1 IQCB1 KCNIP2 L3MBTL4 LATS1 LOX MAL MARS2 MDFIC MDM2 MNX1 MYH9 NAE1 NAIP NBN NMUR2 ORC2 PAX8 PCDHB2 PHF12 PIGT PIK3CG PLG PLP1 PYDC1 RAB3GAP1 RDH12 RPL7 RPS10 RPS3A RPS6KA5 RTKN RTP1 SEC23IP SLC67A1 SMC1A STAMBP STK17A TGFBR1 TNFSF14 TRIB1 TTN TUBGCP2 UPF2 WAS ZBTB32
Column: pone.0123047.s004.xlsx-Table_S3_C5_BP_trt_5_-_trt_0-Unnamed_276
Caption: Romer Biological Process gene set analysis comparing 5 mg/kg morphine (trt5) to control (trt0).(XLSX)  Click here for additional data file

Genes (61): FGF19 FOXF2 GGA1 GLI2 GRM3 GTPBP4 HCLS1 HELLS HMGB1 HNRNPDL HOMER3 IAPP IKZF3 IL12B ING4 IRX4 KCNJ1 LATS2 LBP LOXL1 MAST2 MBP MDM2 MDM4 MRPL12 MYO18A NAIP NCAPH NCKAP1 NOVA1 PARP1 PBX1 PCDHB3 PHF21A PIGU PLCB2 PML PMP22 PTGDR2 RAB3D RAB3GAP2 RDH16 RPL7A RPS11 RTKN RTN4 RTN4RL1 RTP2 SEC62 SLC25A12 SMC3 STK17B TBC1D8 TGM3 TNFSF15 TRIB2 TWF1 TXNL4A USE1 WFDC12 ZBTB38
Column: pone.0123047.s004.xlsx-Table_S3_C5_BP_trt_5_-_trt_0-Unnamed_277
Caption: Romer Biological Process gene set analysis comparing 5 mg/kg morphine (trt5) to control (trt0).(XLSX)  Click here for additional data file

Genes (60): FGF2 FOXH1 FYRD1 GH1 GLIS1 GPR45 GRM4 HDAC10 HEXIM1 HOOK2 HOXC5 IER3 IFNL1 IL17F ING5 ITGA11 KCNJ12 LAMTOR5 LCK LIG1 LOXL2 MAT2B MC4R MDM4 MECP2 MSTN NAE1 NCK1 NCKAP1 NCR1 NPBWR1 PAWR PBX3 PCDHB4 PHF5A PIM1 PLCE1 PNOC POU1F1 RAG1 RALBP1 RETSAT RPL8 RPS12 RTN4 RTN4RL2 RTP3 RUNX3 SEC63 SLC25A13 SMC4 SPMAP2 TNIK TRIB3 TXK UPK1A UXT WHR1 XCR1 ZEB1
Column: pone.0123047.s004.xlsx-Table_S3_C5_BP_trt_5_-_trt_0-Unnamed_278
Caption: Romer Biological Process gene set analysis comparing 5 mg/kg morphine (trt5) to control (trt0).(XLSX)  Click here for additional data file

Genes (61): FASTKD4 FGF5 FOXO1 GHRH GLIS2 GPR50 GRM5 HDAC1 HDAC2 HEXIM2 HOXC6 HPGD HPS4 IFI16 IL27 IL4 INHA ITGA2 KCNK3 LCMT1 LIG3 LRP2 MCAT MCHR1 MECP2 MED1 MTF1 NAIP NCK2 NCR1 NDUFA13 NPBWR2 PAX1 PBX4 PCDHB5 PIM2 PITX2 PLPP1 POU3F4 POU4F1 RASGRP4 RB1 RPL9 RPS17 RTP4 RUNX3 S100A12 SAP30BP SC5D SELENOS SLC30A5 SPDYA STK3 THRAP3 TPD52L1 TSC1 TYK2 USP39 VCP ZBTB14 ZNF148
Column: pone.0123047.s004.xlsx-Table_S3_C5_BP_trt_5_-_trt_0-Unnamed_279
Caption: Romer Biological Process gene set analysis comparing 5 mg/kg morphine (trt5) to control (trt0).(XLSX)  Click here for additional data file

Genes (58): FGF7 FOXO3 GHRL GLIS3 GPR52 GRM7 HDAC3 HDAC4 HIC1 HOXD13 HPX HRK IFI6 IFNL1 ILF2 INSIG1 ITGA7 KCNK5 LDLR LIG4 LTK MDM4 ME1 MED1 MED12 MXD4 NANOG NDC80 NDUFA13 NDUFS1 NPFF PAX2 PCBD2 PCDHB6 PINK1 PLAGL1 POU4F3 POU5F1 RBL1 RFX1 RPS10 RPS19 S100A8 SAP30BP SCAMP1 SCARB1 SCG2 SLIT2 SPHK1 STK36 TBX2 TJP1 TRADD TSPYL2 UHMK1 VAMP3 VPS45 ZFPM2
Column: pone.0123047.s004.xlsx-Table_S3_C5_BP_trt_5_-_trt_0-Unnamed_280
Caption: Romer Biological Process gene set analysis comparing 5 mg/kg morphine (trt5) to control (trt0).(XLSX)  Click here for additional data file

Genes (59): FGFR1 FOXP3 GHSR GLMN GPR55 GRM8 HDAC4 HDAC5 HIF1A HRH3 HSBP1 IFNA2 IL2RB ILF3 INSL4 ITGAX KCNMA1 LIMK1 LMAN1 LYN MED12 MED13 METAP1 MMRN1 MYBBP1A NCR1 NDE1 NDUFS1 NDUFS3 NPTN PAX3 PCDHB9 PEX14 PKN1 POLR2K POU6F2 PREX2 PRKCI RBL2 RGS1 RPS11 RPS2 S100A9 SCAMP2 SCG2 SCIN SCP2 SERGEF SOD1 SPO11 STK38 TBX3 TLN1 TRAF2 UBE2N ULK1 VCL VPS4B ZMIZ2
Column: pone.0123047.s004.xlsx-Table_S3_C5_BP_trt_5_-_trt_0-Unnamed_281
Caption: Romer Biological Process gene set analysis comparing 5 mg/kg morphine (trt5) to control (trt0).(XLSX)  Click here for additional data file

Genes (60): FGFR3 FST GJA4 GLP2R GPR6 HASPIN HDAC5 HDAC8 HIRA HSF2 HSP90AA1 HSP90B1 IFNB1 IL3 ING2 IRF2 ITGB1BP2 KCNMB1 LIPA LTB4R MAGT1 MED13 MED14 MGAT4A MPV17 MYC NDP NDUFA13 NDUFS3 NF1 NPTX1 PAX5 PCP4 PFDN5 PKN2 POLR2L PPARD PRKACB PROK2 RELA RPS12 RPS19 RPS27 S1PR3 SCAMP3 SCIN SEMA4D SERINC1 SHROOM2 SOD2 STK38L TBX5 TLN2 TRAF3IP2 VCP VIL1 VRK1 VTI1A ZMYND11 ZNRD2
Column: pone.0123047.s004.xlsx-Table_S3_C5_BP_trt_5_-_trt_0-Unnamed_282
Caption: Romer Biological Process gene set analysis comparing 5 mg/kg morphine (trt5) to control (trt0).(XLSX)  Click here for additional data file

Genes (60): FHL3 FYN GJA8 GOLT1B GPR65 GSK3B HDAC7 HELLS HIVEP3 HSF2BP HSPA1B HTATIP2 IFRD1 IL4 ING4 ISG20 JAG2 KCNMB2 LIPC LUC7L3 MAN1A2 MED14 MED17 MGAT4B MT2A MYCN NDC1 NDUFA13 NDUFS3 NF1 NFKB1 NPY PBX1 PCSK9 PHF12 PKN3 POLR3C PRG3 PRKD3 PROX1 RGN RPS17 RPS3 RSAD2 SAA1 SCG2 SEMA4D SERINC2 SERPINB2 SLC25A1 SPN STAG3 STK4 TCFL5 TRAF5 VRK2 VWF XPO6 XRCC4 ZNF136
Column: pone.0123047.s004.xlsx-Table_S3_C5_BP_trt_5_-_trt_0-Unnamed_283
Caption: Romer Biological Process gene set analysis comparing 5 mg/kg morphine (trt5) to control (trt0).(XLSX)  Click here for additional data file

Genes (60): FKTN GAPDHS GJB1 GPHRA GPR68 GTPBP2 HDAC8 HEXIM1 HMGA1 HSF4 HSPA9 HVCN1 IFT57 IL6 INHBA JAG2 JAK2 KCNMB3 LIPE LY75 MAN1C1 MAP3K20 MED16 MED20 MIF MYF5 NDUFS4 NF1 NFKB1 NFKBIA NQO1 PBX3 PDGFC PHF21A PLK3 POLR3G PRLHR PROK2 PTCH1 RGS3 RPS19 RPS3A RUNX1 SAG SCG5 SERINC5 SERPINB2 SERPINB9 SLC25A15 SRXN1 STK11 STRADA TCIRG1 TESMIN TNP1 TRAF6 WAS WNK1 XPO7 ZNF143
Column: pone.0123047.s004.xlsx-Table_S3_C5_BP_trt_5_-_trt_0-Unnamed_284
Caption: Romer Biological Process gene set analysis comparing 5 mg/kg morphine (trt5) to control (trt0).(XLSX)  Click here for additional data file

Genes (60): CRIPTO FLI1 GATA2 GJB2 GPR75 GRIK2 GUCY1A1 HDAC9 HEXIM2 HMGA2 HSPA1B HSPB1 ICMT IGF1R IL9 IRF1 KAT2B KAT6A KCNMB4 LIPT1 LYVE1 MAN2B1 MED17 MED21 MOCS2 MTOR MYF6 NDUFS5 NFKB1 NFKBIA NLRC4 NR5A1 PBX4 PHF5A PHGDH PLK4 POU2F3 PRPH2 PTAFR RAC1 RGS4 RPS2 RPS4Y1 S1PR4 SCG2 SCIN SERPINB9 SFN SGMS1 SMAD3 SST STMN1 STRADB TNXB TRAF7 WASF3 WNK2 YKT6 ZER1 ZNF148
Column: pone.0123047.s004.xlsx-Table_S3_C5_BP_trt_5_-_trt_0-Unnamed_285
Caption: Romer Biological Process gene set analysis comparing 5 mg/kg morphine (trt5) to control (trt0).(XLSX)  Click here for additional data file

Genes (58): FLNA GATA4 GLI3 GPRC5C GRM4 GUCY1B1 HELLS HGS HMGB1 HTATIP2 IGF2R IGFBP3 ILF2 IRF2 KAT8 KCNN1 KHDRBS1 LMTK2 LYZ MAP2K6 MED20 MED23 MOGS MYC MYO6 NDUFS7 NLGN1 NLRC4 NLRP1 NRP1 PHF21A PHOX2B PITX2 PMVK POU4F1 PRR4 PTGER1 RAC3 RPS27 RPS5 RSF1 SAA1 SCRN1 SELE SFN SFRP1 SGMS2 SMG1 SSTR1 STRN3 TAF1 TGFA TP53 TRIM13 WASL WNK3 YWHAH ZNF157
Column: pone.0123047.s004.xlsx-Table_S3_C5_BP_trt_5_-_trt_0-Unnamed_286
Caption: Romer Biological Process gene set analysis comparing 5 mg/kg morphine (trt5) to control (trt0).(XLSX)  Click here for additional data file

Genes (56): FLOT2 GCK GLMN GPSM2 GSK3B GZMA HEXIM1 HIC1 HTATSF1 ID1 IKBIP ILF3 INS IRF3 KCNH1 KCNN3 KIF15 MAP3K10 MED21 MED26 MPDU1 MYH6 MYOD1 NDUFS8 NLRC4 NLRP1 NLRP2 NTF3 PHYH PIR PLAGL1 POU4F2 PPARGC1A PTGER2 PXK RASA1 RPS3 RPS6KB2 S1PR2 SART1 SEC22A SERPINE1 SFRP1 SGPL1 SH3GLB1 SMG5 SSTR2 SUGT1 TAOK3 TGFB1I1 TP63 TRIM38 WIPF1 WNK4 ZFYVE16 ZNF174
Column: pone.0123047.s004.xlsx-Table_S3_C5_BP_trt_5_-_trt_0-Unnamed_287
Caption: Romer Biological Process gene set analysis comparing 5 mg/kg morphine (trt5) to control (trt0).(XLSX)  Click here for additional data file

Genes (57): CRIPTO FOXC1 GHRH GLRA1 GRB10 GTF2H1 GZMB HEXIM2 HIF1A HMGB2 ID2 ID4 IKBKG ING2 IPO5 IRF4 KCNQ1 KIAA1217 KIF2C LOX MAP2K6 MAP3K11 MAP3K20 MED23 MED27 MRPL10 MYH7 MZF1 NEBL NLRP2 NLRP3 NTF4 PICK1 PLAGL1 POLR2K POU5F1 PPEF1 PTGER3 QPRT RCAN3 RPS3A RPS9 S1PR4 SCG2 SEC22B SFTPD SH3GLB1 SHH SIVA1 SMG6 STC1 SUN2 TGFB2 TPPP TRIP6 ZFYVE9 ZNF177
Column: pone.0123047.s004.xlsx-Table_S3_C5_BP_trt_5_-_trt_0-Unnamed_288
Caption: Romer Biological Process gene set analysis comparing 5 mg/kg morphine (trt5) to control (trt0).(XLSX)  Click here for additional data file

Genes (56): FOXC2 GHRL GLRA2 GRB2 HCFC1 HCLS1 HGS HIRA HNF1A ID3 IGF2BP3 IL12A ING4 IRF7 ITLN1 KCNQ2 KIRREL3 KITLG LOXL1 MAP2K7 MAP3K12 MED24 MED6 MRPL23 MYH9 NAA15 NEFL NLRP3 NME1 NTSR1 PITPNM1 PMF1 POLR2L POU6F2 PPEF2 PTGER4 RAB3A RHOB RPS4Y1 RRBP1 SCIN SEC22C SERINC1 SHROOM2 SIVA1 SLC27A2 SMAD3 SMG7 STC2 SYCP1 TESK2 TGFBR1 TRAF1 TSPAN6 ZNF189 ZW10
Column: pone.0123047.s004.xlsx-Table_S3_C5_BP_trt_5_-_trt_0-Unnamed_289
Caption: Romer Biological Process gene set analysis comparing 5 mg/kg morphine (trt5) to control (trt0).(XLSX)  Click here for additional data file

Genes (55): CIAO3 ELP1 FOXE1 GHSR GLRB GRB7 HCLS1 HGS HIPK3 HIVEP3 HNF1B ID4 IL12B INHA IRF8 ITSN1 KCNQ3 KL KLF10 LOXL2 MAP3K13 MAP3K4 MED26 MED7 MRPL3 NAA16 NEXN NME1 NME2 NUDT3 PLP1 POLR2B POLR3C PPARD PPM1B PTGFR RABGGTA RNH1 RPS5 SAMD4A SEC23IP SECTM1 SERINC2 SHROOM3 SLC27A4 SMAD3 SMNDC1 SNAP23 STEAP2 TAF1 TGFB1 TGFBR2 TRAF2 UBE2N ZNF202
Column: pone.0123047.s004.xlsx-Table_S3_C5_BP_trt_5_-_trt_0-Unnamed_290
Caption: Romer Biological Process gene set analysis comparing 5 mg/kg morphine (trt5) to control (trt0).(XLSX)  Click here for additional data file

Genes (55): FOXG1 GJA1 GLTP GRIA3 HIF1A HIP1 HMGA1 HMGB1 HNF4A IER3 IKZF3 IL17A INHBA IRF9 KALRN KCNQ4 KLF10 KLF11 LRP2 MAP3K2 MAP4K1 MED27 MEIS2 MRPL41 NANOG NCK1 NF1 NME2 NME3 OMP PMP22 POLR2C POLR3G PPARG PPM1D PTGIR RABGGTB ROBO1 RPS6KB2 SARS2 SEC62 SEMA3C SERINC5 SIGIRR SLC27A5 SMNDC1 SNAP29 SNCA STIM1 TAF1L TGFBR1 TIMELESS TRPV5 UBE2V1 ZBTB18
Column: pone.0123047.s004.xlsx-Table_S3_C5_BP_trt_5_-_trt_0-Unnamed_291
Caption: Romer Biological Process gene set analysis comparing 5 mg/kg morphine (trt5) to control (trt0).(XLSX)  Click here for additional data file

Genes (52): CIAO3 FOXL2 GLI1 GOLGA4 GRIA4 HIPK2 HMGA2 HNF4G IFI6 IL1A IL4 INHBB IVNS1ABP KCNA1 KCNQ5 KLF4 LTK MAP3K3 MAP4K2 MED30 MEN1 MRPL51 NCK2 NF2 NME3 NME5 OPRK1 PNMA1 POLR2D POU2F3 PPARGC1B PPM1G PTH RAPSN ROBO2 RPS9 SDF2 SEC63 SEMA4D SERTAD1 SLC27A6 SLIT2 SNAPIN SNCA SOCS2 STK25 TARDBP TIMP1 TLK1 TSPAN4 VAPA ZNF254
Column: pone.0123047.s004.xlsx-Table_S3_C5_BP_trt_5_-_trt_0-Unnamed_292
Caption: Romer Biological Process gene set analysis comparing 5 mg/kg morphine (trt5) to control (trt0).(XLSX)  Click here for additional data file

Genes (55): FOXN1 FYRD1 GLI2 GOLGA5 GRID2 HIVEP3 HMGB1 HMOX1 HNRNPAB HPGD IFITM1 IL1B ILF2 IRF2 JAZF1 KCNA10 KEL KLK5 KLK8 LYN MAP3K6 MAP4K3 MED4 MRPL52 MRTFB NCOA6 NDUFA13 NHP2 NME5 NOL3 OSM POLR2E POU3F3 POU4F1 PPM1M PQBP1 PTH1R RAX ROBO4 RRBP1 SELENOS SEMA7A SEPSECS SFN SMG1 SNCAIP SOCS2 SOCS3 SOD1 SUPT5H TIPIN TLK2 TTN VOPP1 ZNF281
Column: pone.0123047.s004.xlsx-Table_S3_C5_BP_trt_5_-_trt_0-Unnamed_293
Caption: Romer Biological Process gene set analysis comparing 5 mg/kg morphine (trt5) to control (trt0).(XLSX)  Click here for additional data file

Genes (53): FASTKD4 FOXO3 GLIS1 GOSR1 GRIK1 HMGA1 HNRNPF HOMER1 HRK IFNW1 IL2 ILF3 IRF4 JMJD1C KCNA2 KIF1B KLK7 KRT16 MAGT1 MAP3K8 MAP4K4 MED6 MLLT6 MRPL55 NDUFA13 NDUFS1 NLGN1 NOL3 NOTCH2 PCDH1 POLR2F POU4F1 POU4F2 PPME1 PRDM1 PTBP3 PTHLH RBP3 SAMD4A SERP1 SFTPD SHC1 SMPD2 SOCS3 SOD1 SPN SQSTM1 SYK TM4SF4 TNK1 TUBGCP2 WLS ZNF345
Column: pone.0123047.s004.xlsx-Table_S3_C5_BP_trt_5_-_trt_0-Unnamed_294
Caption: Romer Biological Process gene set analysis comparing 5 mg/kg morphine (trt5) to control (trt0).(XLSX)  Click here for additional data file

Paper: PMC4386824 (part 29 of 41)
